Paper: PMC3960142
Source: Rummagene, which extracts columns of genes from supplementary tables. Genes are given as human symbols even where the study used another organism, and not in the table's order.

Column: pone.0091905.s007.doc-0-Unnamed_0
Caption: detection of 1% to 2% methylated DNA in a background of unmethylated DNA (see **Table S5**)  Sensitivity and Specificity of qMSP demonstrated in a serial dilution of in-vitro methylated, bisulfite-treated DNA in a background of bisulfite-treated DNA from a cervical scrape of a healthy woman. (DOC)  Click here for additional data file
Genes (6): ZNF671, ITGA4, SOX17, DLX1, ACTB, RXFP3

Column: pone.0091905.s003.docx-0-AGTR1
Caption: pools but positive results for at least three tumour pools (highlighted in colour in **Table S1**)  Candidate CpG islands analysed with qMSP. (DOCX)  Click here for additional data file
Genes (18): DLX1, FAM78B, CFHR4, EDN3, CNTNAP2, CACNG7, EDIL3, PRIMPOL, CACNA1E, BCAN, EML1, ASTN1, DMRTA2, DGKI, ADGRB2, CYP4V2, CNTN5, EVX2

Column: pone.0091905.s003.docx-0-FBXO18
Caption: pools but positive results for at least three tumour pools (highlighted in colour in **Table S1**)  Candidate CpG islands analysed with qMSP. (DOCX)  Click here for additional data file
Genes (19): FGF12, FLRT2, IRX1, GRIN2D, FOXD2, KCNN2, FGF17, ITGA4, INSRR, GHSR, IRF1, KCNA1, HOXD10, ITGB7, IL15RA, GDNF, KRT72, FOXG1, IGSF22

Column: pone.0091905.s003.docx-0-LHX9
Caption: pools but positive results for at least three tumour pools (highlighted in colour in **Table S1**)  Candidate CpG islands analysed with qMSP. (DOCX)  Click here for additional data file
Genes (19): OXCT2, NXPH1, NLGN1, LMX1A, NPY, OGDHL, NPHS1, MAP9, NELL1, MEF2C, MLLT1, MAB21L1, MPO, OSBPL2, NID2, MYF6, NEFM, MYBPC1, LRRTM1

Column: pone.0091905.s003.docx-0-PAK3
Caption: pools but positive results for at least three tumour pools (highlighted in colour in **Table S1**)  Candidate CpG islands analysed with qMSP. (DOCX)  Click here for additional data file
Genes (17): PCDH10, REC8, PGLYRP1, PCDHAC1, PDE4DIP, RXFP3, PDGFD, PAX1, PAX5, PTGER2, PRKCQ, RIMS1, PEX5L, PCDH17, PAX9, RAB6C, PROX1

Column: pone.0091905.s003.docx-0-RYR2
Caption: pools but positive results for at least three tumour pools (highlighted in colour in **Table S1**)  Candidate CpG islands analysed with qMSP. (DOCX)  Click here for additional data file
Genes (17): TRDMT1, WNT4, ZNF215, TMC2, TRH, SHOX, TRAM1L1, ZIM2, TRPA1, ZNF671, WDR37, CFAP44, SSTR1, SLITRK1, SOX17, TCHH, SFRP2
